Gene lists read by software from the paper's tables and supplementary files (Rummagene). Names were converted to human gene symbols, whatever the organism studied; row order is not kept.

Genes (14): APOL2 CD40 CXCL11 CXCL9 ENO1 HSPB1 KRT8 LMNA PLA2R1 PRKCZ SNRPB2 TUBA1B TUBB VIM
Column: v1.xml-Table_2-Non-HLA_antigen

Paper: PMC8117249
